Source: Rummagene, which extracts columns of genes from supplementary tables. Genes are given as human symbols even where the study used another organism, and not in the table's order.

Genes (12): ABAT, CPAP, NBPF8, SF3B1, PPM1B, NBPF10, PFKFB3, DPYD, HLA-DQB1, MEF2C, EIF5A, TC2N
Column: pone.0138810.s008.xls-final_sig_file_1416067883-Unnamed_1; pone.0138810.s008.xls-final_sig_file_1416067883-Unnamed_2
Caption: antigen-receptor-mediated signaling pathway, as well as genes involved in the carboxylic acid biosynthetic process (**S2 File**)  GO Pathways for 17 pancreatic cancer DE genes.Gene Ontology analysis information.(XLS)  Click here for additional data file

Genes (10): DPYD, TC2N, HLA-DQB1, EIF5A, MEF2C, SF3B1, CPAP, ABAT, PFKFB3, PPM1B
Column: pone.0138810.s008.xls-final_sig_file_1416067883-Unnamed_5

Paper: PMC4587675
